Gene lists read by software from the paper's tables and supplementary files (Rummagene). Names were converted to human gene symbols, whatever the organism studied; row order is not kept.

Genes (469): FTHL17, FGF16, HNRNPH2, RPS4X, KLHL15, CT83, AGTR2, VGLL1, IL1RAPL2, MAOB, DLG3, IL13RA1, CLCN5, IL1RAPL1, ARL13A, TEX28, ATP7A, TCEAL1, GDI1, AMER1, KLHL13, MAGEC2, PBDC1, LOC122319696, PABIR3, SERTM2, MAGEB1, AFF2, PRRG1, NOX1, SMC1A, VEGFD, XAGE2, MSL3, ZNF280C, PABPC5, ZRSR2, WDR44, POLA1, USP9X, DKC1, PCDH19, LUZP4, AKAP17A, SYAP1, MID2, REPS2, AVPR2, ZDHHC15, DCX, SUPT20HL2, OPHN1, CPXCR1, SLC6A14, GPR173, DUSP9, YIPF6, FRMPD4, RAB9A, ADGRG4, WWC3, LHFPL1, RNF128, IRAK1, DIPK2B, TCEAL2, SH3KBP1, PHKA2, USP27X, MTMR1, CT55, MTM1, TMEM185A, HSFX2, GPR143, EDA2R, ZBED1, PLAC1, TBX22, PCYT1B, SYN1, SPANXN3, FLNA, SHOX, HTR2C, RENBP, PIM2, ARSF, SHROOM2, GPM6B, MED14, BGN, PHEX, PQBP1, G6PD, FGF13, APLN, ZNF75D, MPP1, PPP2R3B, F9, FUNDC2, VCX3A, ASMTL, SLC9A7, KIAA1210, HSD17B10, TREX2, RAB39B, ZNF81, WDR13, GDPD2, SPANXB1, USP11, KLHL4, FOXO4, MID1, PUDP, GCNA, UBE2A, DCAF12L1, COL4A5, RGN, NDP, CLCN4, SSX3, PORCN, GPC3, CD99L2, TEX13C, NYX, ITIH6, MAGEB18, IL13RA2, BMX, PNMA3, FGD1, IDH3G, TMEM164, UBQLN2, TSPAN6, PTCHD1, ARHGEF9, PRPS2, FANCB, NLGN4X, TBL1X, CFP, GRIPAP1, NALF2, TKTL1, APOO, DHRSX, FAM9C, DYNLT3, PLXNB3, GABRQ, NSDHL, PAGE1, MAP3K15, PWWP3B, PRR32, CXCR3, MAGEB5, P2RY8, CENPVL3, SEPTIN6, ACOT9, GLRA2, MAGIX, MAGED1, MCF2, PASD1, DDX3X, BEX5, GRPR, VCX3B, GEMIN8, CXorf58, SRPX2, TMSB4X, CXorf65, KDM6A, EFNB1, FUNDC1, CHM, VCX2, TAF7L, RTL5, VMA21, SPIN3, KCNE5, ARMCX4, USP51, UBE2NL, TASL, COL4A6, SMS, CYSLTR1, ZCCHC18, ASB9, CA5B, CYLC1, SPACA5, FAAH2, NR0B1, PPEF1, SLC7A3, ZMYM3, ARAF, SMARCA1, PDZD4, MAGEA11, FAM9B, SLC9A6, PNCK, RS1, SLC38A5, SPANXN4, RADX, ARSL, GPR101, GAGE10, CNGA2, GLUD2, SSX5, POU3F4, IQSEC2, DDX53, SERPINA7, IKBKG, LAGE3, TSPAN7, ZFX, CXorf38, HEPH, IL3RA, ZBTB33, PNMA5, XK, WDR45, STEEP1, CETN2, SHROOM4, AP1S2, TSC22D3, TMEM255A, HTATSF1, MAP7D3, MSN, CNKSR2, PDHA1, RAB33A, SPANXD, NRK, SLC25A5, WNK3, BEND2, ANOS1, TAB3, HCFC1, JADE3, DCAF8L2, ATP1B4, P2RY10, MPC1L, DRP2, SYTL4, ELK1, XPNPEP2, ARHGAP36, GPC4, HAUS7, WAS, STS, GPR119, ZC3H12B, CD99, BEX4, IDS, ESX1, ARSD, PJA1, CLDN34, DGAT2L6, PLXNA3, RPS6KA3, FRMPD3, CXorf51B, PLS3, MED12, FAM120C, CASK, AIFM1, XIAP, BEX1, C1GALT1C1, PDK3, MOSPD1, SASH3, AMMECR1, BRCC3, FMR1NB, INTS6L, DMD, AR, PCDH11X, CCNQ, ACTRT1, SCML2, PRICKLE3, BCLAF3, RTL4, PCSK1N, SLC25A43, OCRL, OFD1, GPRASP3, GNL3L, EFHC2, MAMLD1, OPN1LW, L1CAM, PRKX, GUCY2F, TAF1, FTSJ1, NUDT11, ASMT, ZXDA, RHOXF2B, CRIPTO3, NLGN3, FAM47B, ZDHHC9, SLITRK4, ZNF275, NCBP2L, EIF2S3, HUWE1, ABCB7, MORF4L2, BEX3, TCEANC, RAP2C, GRIA3, SRPK3, AKAP14, MID1IP1, MTCP1, TBC1D25, ASB11, ENOX2, RTL3, MAGEC3, FAM3A, SH2D1A, NHSL2, EMD, HMGN5, TBC1D8B, PGRMC1, GYG2, TENM1, SPRY3, CRLF2, BCOR, MAOA, EDA, TENT5D, KCND1, PLCXD1, LONRF3, VCX, AMOT, PRDX4, TIMP1, MOSPD2, USP26, GJB1, MAGEA9B, PRRG3, GK, KDM5C, MECP2, CCDC160, LAMP2, SLC25A6, DCAF8L1, NHS, CBLL2, ARHGEF6, STAG2, SH3BGRL, TRPC5, TXLNG, ARX, CDKL5, BRS3, ARHGAP6, MXRA5, SOWAHD, MBNL3, NEXMIF, RTL9, PAK3, CTPS2, XG, UPF3B, P2RY4, DCAF12L2, TIMM8A, TMEM47, CSF2RA, KLF8, ATP2B3, HPRT1, PLP1, STARD8, SYP, GAB3, OGT, DGKK, DACH2, EGFL6, HS6ST2, RPGR, RAI2, ATRX, TLR8, XAGE5, HDAC8, FHL1, FAM47A, NAP1L2, TEX13A, TLR7, RRAGB, TGIF2LX, ABCD1, BCORL1, BCAP31, ARMCX1, POF1B, MAP7D2, ITM2A, ARHGAP4, UBA1, CHIC1, SPANXC, RPS6KA6, PABPC1L2B, RAB9B, DOCK11, SRPX, PHF8, ADGRG2, TRPC5OS, PIGA, FAM156A, PLP2, ELF4, CHRDL1, EIF1AX, HDX, ZNF185, CD40LG, SUPT20HL1, TSPYL2
Column: media-6.xlsx-cell_DMRs-SYMBOL

Genes (18): SHROOM4, PLS3, CFP, CNKSR2, CXorf38, NXF3, PPEF1, FAM9C, IGSF1, CASK, POU3F4, FAM9B, ABCD1, L1CAM, TEX13A, ANOS1, CHRDL1, TMSB4X
Column: media-6.xlsx-sex_cell_interaction_DMRs-SYMBOL

Genes (781): CT47B1, ZFP92, PFKFB1, VCX, FAM156B, REPS2, SLC25A43, POLA1, NEXMIF, GPKOW, ZNF182, CLCN4, BEX1, UTP14A, XK, RTL8B, MSN, TXLNG, UBE2A, PDHA1, GSPT2, RTL8A, SPIN4, NAP1L2, CSAG1, UXT, VAMP7, ACE2, NBDY, RBMX, PLXNA3, TSR2, RNF128, ELK1, ARHGAP6, USP27X, GPR173, RAB9A, EGFL6, SMIM10L2A, GDI1, TMEM185A, TENM1, ACSL4, FOXP3, SRPK3, HAPSTR2, AKAP17A, EIF1AX, SSX5, GPR143, ETDA, UPF3B, PHF6, DOCK11, PAK3, TMSB15A, KLHL15, SAGE1, LRCH2, VMA21, CBLL2, VCX3A, SMIM9, MMGT1, BEX5, APOO, OPHN1, TLR8, MAGEE1, CUL4B, MAGEB18, EOLA2, MCTS1, PNPLA4, SHOX, GPRASP3, FUNDC1, MAMLD1, SUPT20HL2, MAOA, RS1, BEND2, PNMA5, SOX3, TCP11X2, RBM3, PPP2R3B, ANOS1, MXRA5, RNF113A, MAGEB10, HDX, SMIM10L2B, NLGN3, MAP7D3, PIN4, TKTL1, MAGEC2, IL1RAPL2, FAM9B, GABRE, MAGEA9, CYLC1, GAGE1, TNMD, BRS3, BGN, ITGB1BP2, H2BW1, NALF2, CD99L2, SPANXA1, ARHGEF6, H2AB2, PABPC1L2B, ZFX, FAM9C, HSFX3, FAM47B, NOX1, DCAF8L2, G6PD, GK, HCCS, GCNA, TFDP3, SHROOM2, NXT2, BTK, NUDT11, GAGE10, SLC9A7, NRK, RAB9B, MAGED4, DGAT2L6, MCF2, ZBTB33, CLIC2, AWAT1, GPC3, TMEM164, PAGE2, JADE3, GPR50, SNX12, PRRG1, SLC9A6, FAAH2, BEX4, PRPS2, HTR2C, RTL4, APOOL, KDM6A, IL3RA, KLF8, KIF4A, VCX2, CDK16, HSFX4, ATP6AP1, MAGEB16, MAGEC3, ZCCHC12, P2RY4, HAUS7, TBC1D25, SLC25A14, CTPS2, STEEP1, AIFM1, MTMR1, POF1B, CHM, FRMD7, ERCC6L, TASL, ALAS2, PDZD4, GPR101, NONO, ERAS, H2AB1, SSR4, ZCCHC18, RLIM, ACTRT1, CT45A5, ATXN3L, ARMCX5-GPRASP2, PNMA6F, RADX, MPP1, CRIPTO3, ASB12, MAGT1, PUDP, CSF2RA, CDKL5, ZMAT1, ARHGEF9, TRAPPC2, TAF1, GPR34, UBE2NL, SAT1, TRPC5OS, LPAR4, RENBP, CXCR3, DCAF12L1, MAGEB17, MID2, GAGE12J, CSAG2, TRMT2B, DCX, ATP6AP2, GNL3L, XAGE5, ABCB7, CLDN34, GAGE13, HSFX2, CASK, TREX2, RGN, DLG3, PRPS1, RBMX2, RTL8C, TCEAL9, WDR45, CTAG1A, NUDT10, IGSF1, LHFPL1, SSX7, ETDB, MTM1, TMSB4X, SEPTIN6, SLC10A3, NHSL2, PLP1, BCLAF3, HNRNPH2, L1CAM, ZNF674, USP9X, MAP7D2, ATG4A, RHOXF2, TIMM17B, SERTM2, SASH3, RBMXL3, FOXO4, NR0B1, SSX3, PRDX4, NAA10, XAGE1B, PNCK, ATP2B3, SYP, BMP15, GYG2, NXF2B, BEX2, FGF16, STS, PHEX, ZC3H12B, CXorf38, PCSK1N, ARMCX5, FTSJ1, LONRF3, FAM50A, PABPC1L2A, AGTR2, RPL10, PRKX, RTL9, PIM2, TSPAN6, RPL39, HSFX1, GPM6B, DMD, TEX13A, MAGEA2, VCF2, TMLHE, RPL36A, UBQLN2, FAM47A, BCAP31, GPRASP1, TAF9B, SLC38A5, SRPX, ZDHHC15, CCNQ, CT47C1, SYN1, FAM47C, SPACA5, GJB1, SLC16A2, ARHGAP36, TBL1X, ASMTL, AKAP14, RHOXF1, USP11, TSPAN7, IKBKG, VCX3B, EMD, ATRX, PAGE4, MTMR8, PPEF1, PGRMC1, PAGE3, TFE3, ZNF185, APLN, MTCP1, GAB3, HEPH, PWWP4, AMMECR1, TIMP1, RAP2C, RPL36A-HNRNPH2, RPGR, FOXR2, HTATSF1, CYSLTR1, ZBED1, MORC4, SLITRK4, GUCY2F, PGK1, PHKA1, ALG13, RTL5, SPANXN3, FRMPD4, BCORL1, TEX13C, RPS6KA6, HSD17B10, H2AL3, ABCD1, LOC101059915, CXorf66, ZXDB, GDPD2, FMR1, TENT5D, PABPC5, PASD1, AP1S2, DYNLT3, CNGA2, GNG5B, OFD1, USP51, HS6ST2, STARD8, BEX3, CCDC160, SSX1, SCML1, PLP2, PNMA3, MAGEH1, MAGEC1, SYTL4, CAPN6, P2RY10, ARSF, DCAF8L1, CHIC1, MID1, FLNA, SERPINA7, PRRG3, ADGRG4, MAGED2, NDP, FATE1, S100G, AKAP4, PGAM4, ARMCX6, ZNF449, PSMD10, GPC4, FAM3A, PHKA2, CSAG3, NXF3, FUNDC2, MOSPD2, FAM236A, OTUD5, CD99, MAGEA3, MAGEB2, SPANXA2, LAS1L, MAGEB1, ARR3, SPANXB1, COX7B, ARMCX2, CYBB, CT55, WWC3, SSX4B, RBM41, NUP62CL, FANCB, EIF2S3, DHRSX, TCP11X1, IL2RG, IDS, FRMPD3, GLRA2, POU3F4, EOLA1, PRAF2, FAM199X, TMSB15B, EBP, ZXDA, NDUFB11, ITM2A, YIPF6, HPRT1, HCFC1, ZNF280C, IGBP1, CCNB3, SLC7A3, HMGB3, MBTPS2, NYX, TRO, SLC6A14, AWAT2, LOC127933115, ASMT, UBA1, NLRP2B, CENPVL3, MAGEA10, HUWE1, SYAP1, ADGRG2, ARSL, SPIN2B, GPRASP2, CD40LG, LAGE3, PBDC1, F8A1, MAGEA11, ASB11, BRCC3, TAB3, CTAG2, MAGEB4, DIAPH2, MAGEB6, RP2, ZNF711, RAB33A, SPANXN1, NDUFA1, SH3BGRL, AMOT, DGKK, SLC25A5, USP26, MAGEE2, RTL3, RPS4X, TMEM47, MPC1L, TAFAZZIN, FGD1, GPR119, APEX2, F8, FAM133A, F9, IL1RAPL1, ITIH6, CNKSR2, DKC1, TMEM255A, TBX22, ARX, PDZD11, CXorf51A, NKAP, ENOX2, WAS, IL13RA2, NHS, RAB40AL, MAGEA4, NSDHL, EZHIP, AVPR2, SPRY3, SATL1, MECP2, MORF4L2, HDAC6, DIPK2B, PLCXD1, NAP1L3, ZNF81, CITED1, OPN1LW, ACOT9, SMC1A, DACH2, ELF4, CT47A12, OTUD6A, PHF8, GAGE12F, MAGEB6B, WNK3, PTCHD1, CT45A9, NCBP2L, EFHC2, MID1IP1, CFP, HMGN5, DRP2, F8A2, DUSP9, SCML2, MAGEA9B, NKRF, PLS3, SRPX2, LANCL3, SPANXC, AFF2, CXorf49, TEX11, GRIA3, CCDC22, CHRDL1, SLITRK2, RAB39B, TEX13D, CFAP47, SPANXD, INTS6L, ZNF75D, SLC25A6, SPACA5B, SUV39H1, GEMIN8, MED14, OTC, ATP11C, WDR13, PRICKLE3, MAP3K15, CTAG1B, ARMCX4, AR, NLGN4X, XIAP, XAGE1A, GLA, PLXNB3, ZMYM3, AMER1, SSX2, TSC22D3, EFNB1, LOC128031833, ZRSR2, YY2, TCEANC, GATA1, GRPR, ZC4H2, ZIC3, KCNE5, TIMM8A, CENPVL1, TCEAL5, KDM5C, ZCCHC13, GLOD5, MSL3, PABIR3, TMEM187, ATP1B4, PCDH19, RAI2, P2RY8, PWWP3B, MAGED1, ARMCX1, ARAF, MED12, XG, H2BW2, TBC1D8B, CCDC120, SH3KBP1, VSIG1, EDA2R, DDX53, FAM236D, TLR7, HDAC8, PRR32, XAGE2, KIAA1210, DCAF12L2, ASB9, MAGIX, OPN1MW, TCEAL4, CSTF2, PAGE2B, SHROOM4, UPRT, PCYT1B, PIGA, LUZP4, ZNF41, IDH3G, TMEM35A, DDX3X, ARHGAP4, CRLF2, CLCN5, UBL4A, VBP1, IRS4, BCOR, TAF7L, BMX, KRABD4, PPP4R3C, ARMCX3, SPIN3, RRAGB, VSIG4, TCEAL8, RPA4, MAGEA1, WDR44, SH2D1A, GPR82, RPS6KA3, IL9R, CLDN2, CMC4, GAGE12B, FMR1NB, PIR, TEX13B, NXF2, SPIN2A, OCRL, AMELX, COL4A5, SYTL5, MAOB, DNAAF6, C1GALT1C1, GPR174, SMS, SLC6A8, CETN2, PQBP1, RBBP7, PDK3, GABRA3, GRIPAP1, MBNL3, SMPX, MAGED4B, PPP1R3F, MAGEA6, THOC2, CENPI, TCEAL3, OGT, MOSPD1, KCND1, ARSH, DMRTC1B, ZNF630, PORCN, VEGFD, TMSB15C, TRPC5, RAB40A, XKRX, MAGEA2B, IQSEC2, GABRQ, PCDH11X, ARL13A, SLC25A53, SLC35A2, GLUD2, H2AP, ATP7A, FAM120C, FGF13, FAM156A, SMARCA1, CHST7, RHOXF2B, DMRTC1, LAMP2, CLTRN, SUPT20HL1, TMEM31, CXorf58, ZNF157, TCEAL2, SMIM10, IL13RA1, STAG2, ZNF275, CACNA1F, RAB41, TCEAL1, KLHL13, PABIR2, TSPYL2, FHL1, RBM10, SOWAHD, RIBC1, ZDHHC9, EDA, PNMA6A, DNASE1L1, MAGEA8, KANTR, PJA1, STK26, CA5B, ARSD, FAM9A, RIPPLY1, GTPBP6, OR13H1, BRWD3, KLHL34, TCEAL7, COL4A6, KLHL4, IRAK1, LDOC1
Column: media-7.xlsx-Olig2vNeuN_gene_expr_DESeq2-Unnamed_8

Genes (782): CITED1, VCX3A, DGAT2L6, ATP2B3, BEX5, PNMA6F, CCNB3, FAM50A, SSX4B, FRMD7, SOX3, DIAPH2, AKAP14, ZIC3, FAM199X, EGFL6, ALG13, USP11, SPANXA1, PHKA1, RBMX, GPRASP3, HMGN5, IRAK1, AMMECR1, PNMA3, GCNA, RP2, UBA1, CD99L2, CMC4, MAP7D3, ARMCX5, TMEM187, CD40LG, ARAF, NHSL2, SMIM10L2B, GDI1, IL13RA2, FGF16, SASH3, CTAG1B, EIF1AX, EDA, SYTL4, STEEP1, KANTR, ASB9, GABRA3, MAGEH1, RS1, C1GALT1C1, USP26, ARHGAP36, SEPTIN6, GAGE2E, HCFC1, LAS1L, OR13H1, EZHIP, TCEAL7, DOCK11, MMGT1, ZNF182, CSTF2, KCNE5, KLHL13, PLXNA3, TMSB15B, TCEAL8, ITIH6, HSFX1, UBE2A, F8, DMRTC1, CTAG2, ASB12, DCAF8L2, TEX13D, INTS6L, UBL4A, ZMYM3, SAGE1, SYN1, TBX22, HAPSTR2, BEX4, TKTL1, KLHL15, PCDH19, BCAP31, MAGEA11, ZFP92, RAP2C, S100G, SUV39H1, DIPK2B, UTP14A, NEXMIF, MOSPD2, MBTPS2, PLCXD1, MAP7D2, BEX3, ACOT9, DYNLT3, MAGEA2B, PRDX4, ZNF674, HEPH, MECP2, USP51, TAF7L, XAGE2, FAM3A, ARMCX5-GPRASP2, CHST7, FATE1, AWAT2, ERAS, AMOT, PDZD4, KLHL4, RAB40A, PLXNB3, SLC25A5, NDUFB11, GLOD5, TMEM255A, ARMCX6, GPR174, SOWAHD, GPR143, XAGE1B, PNMA6A, H2BW1, SLC25A6, HDX, ZCCHC12, LUZP4, OTC, CLCN5, RAB9B, PLP1, MAOB, NAA10, FAM9B, LANCL3, DNASE1L1, TMSB15A, RPL39, ZNF280C, XAGE1A, MOSPD1, H2AB1, CACNA1F, PAGE4, EBP, SMS, RPL36A-HNRNPH2, ARSF, TEX13A, TCEAL9, VCX3B, TFDP3, IGBP1, MAMLD1, TRPC5OS, GK, CXorf66, DUSP9, GAB3, CLDN34, MTM1, EIF2S3, RLIM, RPS6KA3, UPF3B, WDR44, MPP1, RPL10, XAGE5, APOOL, ETDA, NUDT11, SSX5, COL4A5, NAP1L3, CDKL5, ZXDB, L1CAM, MAGEB6, MAGEA8, HSFX2, CXorf49, ZNF75D, ATP1B4, ARL13A, FAM120C, CCDC120, FRMPD4, NXT2, KIF4A, P2RY8, ADGRG2, ACSL4, MAGEA3, PGRMC1, CENPI, POF1B, PHEX, RAB39B, RHOXF2B, LAGE3, SLC16A2, POU3F4, TCEAL5, MAGEB16, TSPAN6, POLA1, BMP15, MXRA5, GPR101, MAGEA10, SRPK3, XK, TSPAN7, HS6ST2, SH3KBP1, AFF2, CXorf51A, ZCCHC18, PRPS1, NUDT10, ITGB1BP2, BTK, MAGEA1, SSX7, AWAT1, PDZD11, SMPX, FGD1, MAOA, CYBB, SYP, RPS6KA6, GUCY2F, SPANXB1, YIPF6, PCYT1B, PABPC5, KDM5C, STS, CFP, CRIPTO3, PTCHD1, VSIG4, MAGEA9B, MAGEB1, IL9R, RIPPLY1, GEMIN8, TBL1X, DCX, SRPX2, SLC9A7, SERTM2, GAGE12F, FOXP3, PABPC1L2A, ZCCHC13, ATRX, TXLNG, AKAP4, MSL3, F8A1, YY2, SLC25A14, RPL36A, AVPR2, GPRASP1, STK26, TAF1, MTCP1, FAM9A, SLITRK4, GNL3L, RBM3, NLRP2B, WWC3, AR, FMR1NB, DCAF12L1, GAGE12B, CUL4B, SLC25A43, NOX1, DNAAF6, NALF2, PCSK1N, MAGIX, RAB33A, LOC127933115, APEX2, CXCR3, PCDH11X, RIBC1, GAGE1, BCOR, TCEAL4, EFHC2, GPM6B, MAGEA2, TCEANC, TAB3, CSF2RA, SMIM9, CDK16, AKAP17A, NR0B1, OPN1MW, TSPYL2, TAF9B, F8A2, PGK1, BEX1, MAGEB4, PUDP, ERCC6L, CHIC1, ZBTB33, CLIC2, LONRF3, MAGEB17, HUWE1, PQBP1, MCF2, HPRT1, RTL5, FAM47A, TMEM47, ATP6AP1, TCEAL6, PAGE3, IL13RA1, OCRL, BCLAF3, SSR4, ZNF157, KCND1, SYAP1, SMC1A, PPP2R3B, DLG3, ARHGAP6, CASK, CA5B, SPIN3, ATP6AP2, RBM41, PIR, NLGN3, LRCH2, MAGEC3, H2AB2, GDPD2, TEX13B, FUNDC1, DRP2, LOC101059915, HTR2C, THOC2, RAB9A, CSAG2, WAS, ZNF275, MAGEB2, ATG4A, RTL8B, NDUFA1, AGTR2, PAK3, MAGED4B, RTL4, SMARCA1, GAGE13, NUP62CL, ARSD, KLF8, SLC6A8, NSDHL, FRMPD3, NCBP2L, TIMM17B, STARD8, BRWD3, UBE2NL, P2RY4, SHROOM4, SYTL5, IGSF1, TAFAZZIN, FAM236D, RNF128, FUNDC2, RBMX2, MBNL3, PLP2, IRS4, CCDC160, OFD1, ANOS1, SLITRK2, HDAC8, GLUD2, BRCC3, RTL8A, OTUD6A, CT47B1, CT45A9, SLC35A2, CLDN2, FAM9C, PPEF1, REPS2, GNG5B, ARMCX2, TEX13C, NXF2, ZFX, ABCB7, TENM1, RTL8C, MORF4L2, PSMD10, ARHGEF6, NKAP, SAT1, MAGEE2, FAM156B, G6PD, BCORL1, CSAG1, OGT, GLA, MED12, AP1S2, PDHA1, MAP3K15, SHROOM2, PRRG3, ZNF449, RTL9, PASD1, SLC6A14, PLS3, MAGEA9, SLC38A5, PABIR2, CHRDL1, MPC1L, HSFX3, RADX, CRLF2, APOO, FAM133A, GPC3, PORCN, PABPC1L2B, ZBED1, MCTS1, RAI2, MED14, RAB41, FMR1, LDOC1, EFNB1, CXorf58, SRPX, DCAF8L1, TCEAL3, H2AL3, GPR34, TMEM185A, TMEM35A, EOLA2, VAMP7, SLC9A6, PPP1R3F, GPRASP2, ASMTL, SSX2, CLTRN, EDA2R, RBM10, RPA4, ACE2, OTUD5, IDH3G, LHFPL1, MAGEC1, ARHGEF9, FAM47B, USP9X, XIAP, JADE3, ELF4, ZNF81, PIGA, ARSH, TRMT2B, PIN4, HSD17B10, SATL1, DDX3X, DKC1, PWWP3B, RAB40AL, NONO, GSPT2, PHKA2, NLGN4X, AMELX, FHL1, DHRSX, NAP1L2, PAGE2, KDM6A, ZXDA, CHM, IKBKG, SMIM10, TMSB4X, TENT5D, DGKK, TFE3, RBMXL3, ASB11, CT47C1, FOXO4, ACTRT1, IQSEC2, SPANXN3, RGN, KLHL34, MAGED2, SNX12, TMEM164, SH3BGRL, ARMCX1, KIAA1210, UXT, PRRG1, MAGEB10, MAGT1, GPR119, TSR2, SMIM10L2A, CD99, GPC4, UPRT, RPS4X, TBC1D8B, HAUS7, PWWP4, IL2RG, P2RY10, EMD, IL1RAPL2, SPACA5, PRR32, NXF3, DACH2, COL4A6, TRAPPC2, TREX2, GPR82, PNPLA4, CSAG3, AIFM1, ZDHHC9, MAGEA4, PABIR3, SPIN4, CTPS2, GAGE12J, SSX1, SSX3, NHS, MAGEB18, VEGFD, MTMR1, VBP1, PFKFB1, GTPBP6, MORC4, GRIA3, MID1, MAGED4, SH2D1A, IL1RAPL1, BEND2, HDAC6, FAAH2, PPP4R3C, TCP11X1, PNCK, GAGE10, BGN, ARR3, VCX2, SLC7A3, NYX, FOXR2, FAM156A, IL3RA, VCF2, KRABD4, HCCS, RPGR, RRAGB, CCDC22, SPANXD, TRO, DDX53, HNRNPH2, PRAF2, APLN, GJB1, RNF113A, SLC10A3, PRPS2, MAGEB6B, HSFX4, EOLA1, ARHGAP4, PGAM4, SUPT20HL1, NRK, CCNQ, LOC128031833, UBQLN2, PRKX, MTMR8, NXF2B, ETDB, ENOX2, PIM2, ARX, MAGEE1, CT47A12, OPHN1, GABRQ, TCEAL2, ZNF185, TEX11, IDS, RHOXF1, DMD, GATA1, SPANXN1, ITM2A, CT55, TMLHE, ATXN3L, GPR50, VMA21, MID2, PRICKLE3, ZDHHC15, LPAR4, TLR8, WDR45, NDP, TCP11X2, TASL, SCML2, ABCD1, GABRE, WNK3, WDR13, DCAF12L2, PBDC1, ZNF711, MSN, CENPVL3, SPANXC, PAGE2B, PNMA5, MID1IP1, PJA1, ADGRG4, FANCB, BRS3, SPANXA2, FAM47C, F9, ZC4H2, ASMT, XKRX, GPKOW, CXorf38, GRIPAP1, CBLL2, PDK3, GPR173, CNGA2, STAG2, GLRA2, CTAG1A, ATP11C, AMER1, LAMP2, CYSLTR1, CFAP47, CLCN4, FAM236A, HMGB3, ALAS2, H2AP, ZNF41, CENPVL1, FLNA, SCML1, TIMP1, SPIN2A, MAGEC2, MAGED1, SUPT20HL2, TBC1D25, NBDY, MAGEA6, SERPINA7, RENBP, CT45A5, BEX2, PHF6, XG, H2BW2, CAPN6, VCX, RHOXF2, BMX, FTSJ1, TCEAL1, CYLC1, GRPR, TRPC5, ARSL, ZMAT1, ZC3H12B, TNMD, ZRSR2, SLC25A53, ATP7A, COX7B, CNKSR2, SHOX, GYG2, ZNF630, FGF13, SPACA5B, ARMCX4, RTL3, ELK1, SPIN2B, TMEM31, NKRF, CETN2, USP27X, TSC22D3, SPRY3, DMRTC1B, TIMM8A, VSIG1, HTATSF1, TLR7, OPN1LW, PHF8, ARMCX3, RBBP7
Column: media-7.xlsx-Olig2vNeuN_gene_expr_DESeq2-Unnamed_9

Paper: PMC11042362 (part 2 of 2)
